Paper: PMC10197555
Source: Rummagene, which extracts columns of genes from supplementary tables. Genes are given as human symbols even where the study used another organism, and not in the table's order.

Column: media-4.xlsx-Supplementary-Table-4-gene
Caption: Data Table 1 (Mouse 5wk DEGs), Supplemental Data Table 2 (Mouse 8.5wk DEGs), and **Supplemental Data Table 4**
Genes (2142): A2M AAMP AARS2 ABCB1 ABCC11 ABCF1 ABCF2 ABCF3 ABHD12B ABHD14A ABHD6 ABHD8 ABI3BP ABTB1 ACBD3 ACKR4 ACOT2 ACOT6 ACOT8 ACP2 ACSBG1 ACSBG2 ACSM3 ACSM6 ACTA2 ACTG1 ACTN2 ACTR6 ACTR8 ADAM21 ADAM7 ADAMTS5 ADCY8 ADGRD2 ADH5 ADI1 ADRM1 ADSS1 AGGF1 AGPAT1 AHCY AHNAK2 AHR AHSA1 AIM2 AIMP2 AK1 AKAP1 AKAP19 AKIP1 AKR1A1 ALAS1 ALDH1A3 ALDOA ALDOB ALDOC ALKBH2 ALKBH4 ALKBH7 AMDHD1 AMMECR1 AMOTL2 AMT AMZ1 ANAPC11 ANAPC15 ANGPT1 ANGPTL1 ANGPTL2 ANGPTL3 ANGPTL5 ANGPTL7 ANKFN1 ANKRD23 ANKRD30BL ANKRD37 ANKRD45 ANKRD53 ANKRD9 ANKUB1 ANO1 ANP32B ANP32E ANTKMT ANTXR2 AP1S1 AP1S2 AP1S3 AP2A1 AP2M1 AP5Z1 APBB1 APEX1 APH1A APLP1 APLP2 APOBEC4 APRT AQP11 AQP7 ARCN1 ARF3 ARF5 ARFGAP2 ARG1 ARG2 ARHGAP11A ARHGAP6 ARHGAP8 ARHGDIG ARHGEF10 ARHGEF17 ARHGEF38 ARL16 ARL2 ARL2BP ARL3 ARL4A ARL6IP1 ARL6IP5 ARL8A ARLN ARMC3 ARMCX1 ARMCX3 ARMCX6 ARPC3 ARPC4 ARRDC3 ARSD ASAH1 ASB14 ASGR1 ASMTL ASPN ASPNAT ASTE1 ATAD5 ATF4 ATG3 ATG9A ATIC ATMIN ATP10B ATP1A1 ATP1A3 ATP1B1 ATP2C2 ATP5F1A ATP5F1B ATP5F1D ATP5IF1 ATP5MC1 ATP5MC2 ATP5MC3 ATP5MF ATP5MJ ATP5MK ATP5PB ATP5PD ATP5PF ATP5PO ATP6AP1 ATP6AP2 ATP6V0A1 ATP6V0B ATP6V0C ATP6V0E2 ATP6V1B2 ATP6V1D ATP6V1E1 ATP6V1F ATP6V1G1 ATP6V1G2 ATP7A ATP8B1 ATRAID ATXN7L3B AURKAIP1 B3GALNT1 B3GAT2 B3GAT3 B3GNT5 B4GAT1 BAD BAG1 BAG5 BANF1 BAX BAZ1A BBLN BCAN BCAP31 BCAS2 BCKDHA BCL2 BCL2L14 BCL2L2 BDH2 BDNF BEX1 BEX2 BEX3 BEX4 BEX5 BHLHE22 BHMT2 BLOC1S1 BLOC1S2 BLOC1S4 BMAL2 BMP1 BMP7 BNIP3 BOD1 BOLA3 BORA BORCS7 BPGM BPHL BRCA1 BRK1 BSCL2 BTBD18 BTF3 BTG3 BUB1B BUD31 BZW1 C11orf42 C11orf65 C11orf68 C11orf97 C12orf57 C12orf76 C17orf75 C18orf32 C19orf53 C1QBP C1QTNF4 C1QTNF7 C1R C1orf122 C1orf216 C1orf35 C2orf15 C3orf49 C4BPA C5orf34 C6orf47 C8orf33 C9orf57 C9orf78 CABP1 CABYR CACNA1G CACNA2D1 CACYBP CALCRL CALD1 CALM1 CALM2 CALM3 CALML4 CALR CALY CAMK2N1 CAMK2N2 CAMKV CAMLG CAPN10 CAPN12 CAPN5 CAPNS1 CARHSP1 CASP8 CATSPERT CBLN2 CBR1 CBR3 CBX5 CC2D1B CC2D2A CC2D2B CCDC106 CCDC107 CCDC12 CCDC124 CCDC137 CCDC184 CCDC192 CCDC196 CCDC24 CCDC25 CCDC39 CCDC43 CCDC73 CCDC85B CCND1 CCNG2 CCNJ CCT2 CCT3 CCT4 CCT5 CCT6A CCT7 CD160 CD2BP2 CD300LF CD40 CD59 CD63 CD74 CD81 CDC14B CDC37 CDC40 CDC42 CDCA3 CDH20 CDIP1 CDIPT CDK5 CDK5R2 CDK5RAP3 CDKN1B CDKN2D CDV3 CEBPB CELSR2 CEMIP CEND1 CENPM CENPX CEP19 CES4A CETN2 CFAP100 CFAP263 CFAP298 CFAP68 CFAP97 CFL1 CFL2 CHAC2 CHCHD1 CHCHD10 CHCHD2 CHCHD4 CHDH CHEK1 CHGB CHMP2A CHMP4B CHMP5 CHP1 CHRM5 CHRNA2 CHRNA3 CHRNA5 CHST2 CIAO2B CIAPIN1 CIB2 CIITA CINP CIPC CIRBP CISD2 CISD3 CITED1 CITED4 CKB CKMT2 CLCF1 CLDN15 CLDN18 CLDN20 CLEC11A CLEC19A CLN5 CLTA CLU CLUL1 CNDP2 CNGA1 CNGB3 CNIH2 CNMD CNOT12 CNPPD1 CNTD1 CNTN2 CNTN5 CNTNAP1 COA3 COA4 COA7 COL10A1 COL6A6 COL8A2 COMMD2 COMMD3 COMMD5 COMMD9 COPE COPS3 COPS5 COPS7A COPS8 COPS9 COPZ1 COQ10A COQ10B COQ6 CORO2A COX14 COX20 COX4I1 COX5A COX5B COX6A1 COX6B1 COX6C COX7A2 COX7A2L COX7B COX7C COX8A COXFA4 CPB2 CPHXL CPLX3 CPNE6 CPQ CPT2 CR1L CREB3 CRLF3 CRYBG1 CSNK2B CSTB CSTF1 CTBS CTDNEP1 CTSD CTSF CTU1 CUEDC2 CUTA CWC15 CYB561 CYB561A3 CYB5D1 CYC1 CYCS CYP3A4 CYP3A5 CYP3A7 CYP51A1 CYSTM1 CYYR1 DAD1 DALRD3 DAZAP2 DBI DBN1 DBNDD2 DBP DCAF1 DCBLD1 DCDC1 DCDC2B DCLK1 DCLRE1C DCTN1 DCTN2 DCTN3 DCTN6 DDA1 DDB1 DDIT3 DDIT4 DDRGK1 DDT DDX11 DDX20 DDX23 DDX24 DDX54 DDX60 DECR2 DEDD DEPDC4 DESI1 DEXI DGAT2L6 DGKA DGKZ DHPS DHRS11 DHRS7 DHX16 DHX38 DIMT1 DIRAS1 DISP2 DKK3 DLD DMAC1 DMAC2L DMC1 DMKN DNAI3 DNAJA1 DNAJA2 DNAJB7 DNAJB9 DNAJC19 DNAJC2 DNAJC4 DNAJC8 DNAL4 DNASE2 DNPH1 DOCK1 DOCK6 DOHH DOLK DPM2 DRAP1 DRC2 DRC3 DRC5 DRG1 DSC1 DSTN DUOX1 DUSP16 DUSP28 DUSP4 DUSP6 DYNLL1 DYNLL2 DYNLRB1 DYNLT3 EAF1 EBNA1BP2 ECE2 ECHS1 ECI1 ECM2 EDDM13 EEF1A2 EEF1AKMT4 EEF1B2 EEF1E1 EEF1G EEF2 EFCAB13 EFNA3 EHD1 EI24 EID1 EID2 EID2B EIF1 EIF1AX EIF1B EIF2A EIF2B2 EIF2S2 EIF2S3 EIF3G EIF3I EIF4A1 EIF4A2 EIF4G2 EIF4H EIF5 EIF5A EIF6 ELAC2 ELK3 ELOB ELOF1 ELOVL2 EMC6 EMG1 ENDOG ENG ENKUR ENO1 ENO2 ENO4 ENTPD1 ENTPD3 ENY2 EPHA8 EPN1 EPX ERAP2 ERCC6L ERH ERI2 ERICH2 ERLEC1 ERP29 ESR1 ETF1 ETFB ETFBKMT ETS2 ETV4 ETV5 EVC EVI2A EVI2B EXO5 EXOSC5 F10 F5 FAABTP FAIM FAM13C FAM171A2 FAM186A FAM217A FAM217B FAM221B FAM237B FAM241B FAM32A FAM50B FAM90A1 FARSA FASN FASTKD2 FASTKD5 FAU FBL FBXL13 FBXL15 FBXL18 FBXL22 FBXO2 FBXO24 FBXW2 FBXW9 FDX2 FEN1 FGD5 FGF1 FGF22 FGF7 FGFBP3 FH FIBP FILIP1 FILIP1L FIMP1 FIS1 FITM2 FIZ1 FKBP14 FKBP2 FKBP4 FKBP9 FLAD1 FLG FLOT1 FLRT1 FLT3LG FMC1 FMO5 FN1 FNDC3B FNDC4 FNDC5 FPR3 FREM3 FRG1 FSD2 FSIP2 FTH1 FTL FTSJ1 FUCA2 FUNDC1 FUT6 GABARAP GABARAPL2 GABRA1 GABRA6 GABRD GADD45A GADD45B GADD45GIP1 GAL3ST3 GANAB GAPDH GARIN6 GBA2 GBP2 GCAT GCHFR GCNT7 GCSH GDE1 GDPD5 GET3 GFM1 GFRA2 GFRAL GGCT GGPS1 GHITM GJA9 GJB3 GJB7 GLB1L2 GLB1L3 GLE1 GLIPR1 GLIPR1L1 GLMP GLO1 GLOD4 GLRA1 GLRX GLT8D1 GLUL GLYATL2 GMFB GMPR2 GNB2 GNG3 GNL3 GNPDA1 GNRHR GOLGA5 GOLGA6L7 GON7 GOT1 GOT2 GP1BA GPAA1 GPANK1 GPAT3 GPATCH11 GPATCH4 GPER1 GPM6B GPN3 GPR108 GPR12 GPR162 GPR171 GPR183 GPR22 GPR63 GPSM2 GPX2 GPX4 GRAMD1B GREM2 GRIA1 GRINA GRM7 GRPEL1 GSS GSTM3 GSTO2 GSTP1 GTF2A2 GTF2F1 GTF2H5 GTF3C6 GTPBP6 GUK1 H1-10 H2AC25 H2AX H2AZ1 H3-3A H3-3B HACD4 HACL2 HAPLN2 HAPLN4 HAT1 HAX1 HCFC1 HDGF HEATR4 HERC6 HESX1 HHIP HIGD1A HIGD1C HINT1 HINT2 HIRIP3 HMGN1 HMGN2 HMGN5 HNRNPA0 HNRNPAB HNRNPH2 HNRNPK HOOK2 HPCAL4 HPF1 HR HRH2 HSBP1 HSD11B1 HSP90AA1 HSP90AB1 HSP90B1 HSPA5 HSPA8 HSPD1 HSPE1 HTATSF1 HTR2B HVCN1 HYOU1 IARS2 IDH3A IDH3B IDH3G IDI1 IFI27L2 IFIT1 IFIT2 IFIT3 IFNGR2 IFT25 IFT46 IGFBP5 IGSF10 IGSF6 IL18 IL3RA IL7 ILF2 ILK IMMT IMP3 IMP4 IMPDH2 IMPG1 INAFM1 ING2 INKA2 INPP5D INSL6 INSYN1 INTS12 IRAG2 IRF2BP1 IRF6 ISCU ITGA2 ITGA4 ITGA7 ITGA8 ITGB3BP ITGBL1 ITM2C ITPA JADE1 JAG2 JAGN1 JAK3 JAM2 JAM3 JKAMP JMJD6 KANSL1L KBTBD4 KCNAB1 KCNG3 KCNIP1 KCNJ13 KCNMB2 KCNMB3 KCNN2 KCNS3 KCNV2 KCTD17 KCTD6 KHDC1 KHK KIAA1191 KIAA2012 KIF9 KLC1 KLC2 KLF13 KLHDC2 KLHDC3 KLHDC8A KLHDC9 KLHL28 KLHL35 KLRB1 KRT222 KRTCAP2 L1CAM LAGE3 LAMTOR1 LAMTOR2 LAMTOR3 LAMTOR5 LAP3 LAPTM4A LARP6 LASP1NB LCA5L LDB2 LDB3 LDHA LDHAL6A LDHB LDHC LENG9 LGALS3 LGI2 LGI3 LHFPL5 LHX4 LIPI LMAN1L LMCD1 LMF2 LOC102724023 LONP1 LPAR6 LPL LRFN3 LRRC14 LRRC34 LRRC39 LRRC47 LRRC53 LRRC57 LRRC59 LRRC75A LRRCC1 LRRK1 LRTM1 LSM10 LSM2 LSM3 LSM4 LSM5 LSM6 LXN LY6E LYG2 LYRM9 LYSET M6PR MAF1 MAGEE1 MAGEF1 MAGEH1 MAGOH MAK MAK16 MALRD1 MAN2A2 MAOA MAP1LC3A MAP1LC3B MAP3K15 MAP3K19 MAP7D1 MAP9 MAPK3 MAPK8IP1 MARCHF9 MARCKS MARCKSL1 MASP1 MAT2B MATN2 MAX MBNL3 MCAT MCFD2 MCM3 MCM6 MCRIP1 MDGA2 MDH1 MDH1B MDH2 MDP1 MEA1 MED29 MED7 MED8 MEI4 MEIOB MEIOC MEP1B MEPCE MESD MESP1 METAP1 METRN MFAP1 MFN2 MGAT5B MICOS10 MICOS13 MIEF2 MIEN1 MIF MIX23 MKRN2OS MLANA MLST8 MMP21 MMP24OS MMS22L MOAP1 MOB1A MOV10L1 MPC2 MPG MPHOSPH10 MPI MPP3 MPV17L MPV17L2 MR1 MRAP MRAP2 MRFAP1 MRPL12 MRPL15 MRPL17 MRPL2 MRPL21 MRPL24 MRPL27 MRPL32 MRPL33 MRPL34 MRPL35 MRPL36 MRPL40 MRPL43 MRPL46 MRPL50 MRPL51 MRPL52 MRPL54 MRPL57 MRPS11 MRPS12 MRPS15 MRPS17 MRPS18A MRPS18B MRPS2 MRPS22 MRPS23 MRPS24 MRPS26 MRPS33 MRPS34 MRPS7 MSRB2 MT-ND1 MT-ND6 MTCH1 MTCP1 MTFP1 MTFR1L MTHFD1 MTHFD2 MTLN MTPN MTRF1L MTX1 MUC4 MUC6 MUL1 MXRA7 MYDGF MYG1 MYL12B MYL6 MYO10 MYO15A MYO5B MYOT MYRFL MYRIP MZT1 MZT2B NAA20 NAIP NAP1L2 NAP1L3 NAP1L5 NAPG NAPRT NAT14 NAT16 NAXE NBL1 NCAPG NCBP2 NCBP2AS2 NCKIPSD NCOR2 NDN NDUFA1 NDUFA11 NDUFA12 NDUFA13 NDUFA2 NDUFA5 NDUFA6 NDUFA7 NDUFA8 NDUFAB1 NDUFAF1 NDUFAF3 NDUFAF4 NDUFAF8 NDUFB10 NDUFB11 NDUFB2 NDUFB3 NDUFB4 NDUFB5 NDUFB7 NDUFB9 NDUFC1 NDUFC2 NDUFS3 NDUFS5 NDUFS6 NDUFS7 NDUFS8 NECAP1 NECAP2 NEDD8 NEDD9 NEFH NEFL NEFM NEK3 NEK5 NENF NEU1 NEUROG2 NFE2L1 NFE2L3 NFKBIA NFYB NHP2 NIBAN3 NICOL1 NIF3L1 NIFK NIPSNAP1 NKAPD1 NKD1 NKIRAS1 NKPD1 NLRC4 NME1 NME2 NME3 NME6 NME7 NNMT NOB1 NOC4L NOCT NOLC1 NOP10 NOP2 NOP9 NPC2 NPM1 NPSR1 NPTX2 NR1I3 NRG4 NRN1 NSF NSG1 NSMCE1 NSUN7 NT5C NT5C3B NT5E NTAQ1 NUCLEOLIN NUDC NUDCD2 NUDT15 NUDT16L1 NUDT2 NUDT22 NUF2 NUP42 NUP62CL NXPH3 OAZ1 OAZ2 OBSCN OCEL1 OGFRL1 OGN OMD OMG OPN5 OPRL1 OR10A2 OSMR OST4 OSTM1 OTUB1 OVOL2 P2RY12 P2RY14 P4HA3 PA2G4 PAF1 PAFAH1B3 PAICS PAIP2 PALD1 PALM2AKAP2 PALS1 PAPPA PAPPA2 PARG PARK7 PARP1 PARP2 PBDC1 PBXIP1 PCDH12 PCDHGA3 PCK2 PCP4L1 PCSK1N PCYT2 PDAP1 PDC PDCD1LG2 PDCD2 PDCD2L PDCL3 PDE10A PDE5A PDE6B PDHA1 PDHB PDK2 PDXDC1 PDXP PDZD9 PDZK1 PEA15 PEBP1 PEF1 PEG10 PERP PET100 PET117 PEX10 PEX11B PEX19 PEX39 PFAS PFDN1 PFDN2 PFDN4 PFDN5 PFDN6 PFKM PFN1 PFN2 PGAM1 PGAP4 PGCKA1 PGK1 PGLYRP1 PGM5 PGRMC1 PGRMC2 PHAX PHB1 PHB2 PHF23 PHPT1 PHYH PHYHIP PID1 PIGC PIGO PIGP PIGS PIGW PIGX PIH1D1 PIN1 PINK1 PIP4K2A PIP4K2C PIP4P1 PITHD1 PIWIL4 PJVK PKM PLAG1 PLEKHB2 PLEKHD1 PLEKHH3 PLEKHJ1 PLEKHM1 PLET1 PLK2 PLN PLP1 PLPP6 PM20D1 PMM1 PMVK PNKP PNMA3 PNMA6A PNMA8A PNMA8B PNMA8C PNN PNO1 PNPO POLD2 POLD4 POLE3 POLG POLR1C POLR1E POLR1F POLR1G POLR2E POLR2G POLR2I POLR2K POLR2L POLR3F POMP POMZP3 POP7 PP2D1 PPA1 PPAT PPCS PPDPF PPIA PPIB PPIF PPIL1 PPM1G PPM1J PPP1R11 PPP1R14B PPP1R15A PPP1R1B PPP1R35 PPP1R7 PPRC1 PPT1 PRDX1 PRDX2 PRDX5 PREB PRELID1 PRKAA1 PRKAR1A PRKCD PRKCG PRKD3 PRKG1 PRMT9 PRPF31 PRPF4 PRPS1 PRR13 PRSS23 PRSS51 PSAP PSENEN PSG4 PSG8 PSG9 PSMA3 PSMA4 PSMA7 PSMB3 PSMB6 PSMC1 PSMC3 PSMC3IP PSMC4 PSMC5 PSMD12 PSMD2 PSMD7 PSMD8 PSME2 PSME3IP1 PSTPIP2 PTGES2 PTGES3 PTK2B PTMA PTMS PTP4A3 PTPN14 PTRH2 PUF60 PVALB PXMP2 PYCR2 PYGL PYGM PYURF PZP QTRT2 R3HCC1 RAB11A RAB14 RAB1B RAB3A RAB3B RAB5IF RAB8A RABAC1 RAC1 RAC3 RACK1 RAD1 RAI14 RAN RANBP6 RAPH1 RARRES1 RASA1 RASGEF1B RASGRF2 RASGRP1 RBBP5 RBBP8 RBIS RBM11 RBM15B RBM3 RBM34 RBM43 RBM4B RBP2 RBPMS RBSN RBX1 RCN2 RDH14 REC114 RECQL REDIC1 REEP5 RER1 RETREG2 REX1BD RFK RFTN1 RFX4 RFX5 RGL4 RGPD2 RGS16 RHBDL2 RHD RHNO1 RHOBTB2 RILP RINT1 RIPPLY2 RMDN1 RNASEH1 RNASEK RND2 RNF139 RNF141 RNF181 RNF187 RNF212B RNF213 RNF32 RNF4 RNF7 RNFT1 RNH1 ROGDI ROM1 ROMO1 ROPN1L RPA3 RPAIN RPL10 RPL10A RPL11 RPL12 RPL13 RPL13A RPL14 RPL15 RPL18 RPL18A RPL19 RPL21 RPL22 RPL22L1 RPL23 RPL23A RPL26 RPL26L1 RPL27 RPL27A RPL28 RPL29 RPL3 RPL30 RPL32 RPL35A RPL36AL RPL39 RPL41 RPL5 RPL6 RPL7A RPL7L1 RPL8 RPL9 RPLP0 RPLP1 RPP21 RPP25 RPP38 RPRM RPS10 RPS11 RPS13 RPS14 RPS15 RPS15A RPS16 RPS17 RPS18 RPS19 RPS19BP1 RPS2 RPS23 RPS26 RPS27 RPS27A RPS28 RPS29 RPS3 RPS3A RPS4X RPS5 RPS7 RPS9 RPSA RPUSD2 RPUSD4 RRAD RRAGA RRM1 RRP36 RRP7A RRP9 RRS1 RSL1D1 RSL24D1 RSPO1 RTCB RTL1 RTL8A RTL8C RUNX2 RXYLT1 SAC3D1 SAMD14 SAMD5 SAP18 SAP30 SARAF SBDS SCAMP3 SCAND1 SCARF1 SCG2 SCG3 SCIMP SCN1B SCN2B SCN7A SCN9A SCNM1 SCO1 SCOC SCRG1 SDHAF1 SEC11C SEC61G SEC62 SELE SELENOH SELENOK SELENOM SELENOS SELENOW SELL SELP SEMA5A SENP8 SEPHS2 SEPSECS SEPTIN1 SERBP1 SERF2 SERHL2 SERINC1 SERINC3 SERP1 SERPINA10 SERPINE3 SET SEZ6L2 SF3A3 SF3B5 SGCG SGF29 SGMS2 SH2D3C SH2D5 SH3BGRL3 SH3PXD2B SHISA4 SHROOM3 SIAH1 SIM2 SKP1 SLC10A1 SLC12A5 SLC12A9 SLC13A4 SLC14A1 SLC16A3 SLC16A4 SLC16A6 SLC16A9 SLC18A2 SLC22A17 SLC24A1 SLC24A5 SLC25A11 SLC25A25 SLC25A3 SLC25A4 SLC25A5 SLC25A6 SLC26A8 SLC28A2 SLC2A1 SLC2A11 SLC2A14 SLC2A3 SLC32A1 SLC33A2 SLC35A4 SLC35B4 SLC35H1 SLC38A4 SLC39A3 SLC39A6 SLC39A7 SLC3A1 SLC41A1 SLC46A2 SLC47A1 SLC47A2 SLC51A SLC52A1 SLC5A4 SLC60A2 SLC67A2 SLC68A1 SLC6A11 SLC7A11 SLC7A6OS SLC7A7 SLC8B1 SLC9A9 SLIRP SMDT1 SMIM13 SMIM18 SMIM19 SMKR1 SMN2 SMTNL1 SNAPC5 SNCG SNN SNRNP200 SNRNP25 SNRPA1 SNRPB SNRPD2 SNRPD3 SNRPE SNTG2 SNU13 SNUPN SNX12 SNX17 SOCS2 SOD1 SOX10 SOX5 SP110 SP5 SPACA9 SPAG17 SPARCL1 SPATA1 SPATA13 SPATA22 SPCS1 SPCS2 SPDL1 SPDYA SPDYE1 SPDYE21 SPDYE3 SPDYE5 SPG21 SPHK2 SPIN2A SPINK5 SPINK8 SPRED1 SPRY4 SPRYD3 SPRYD4 SPRYD7 SPSB3 SPTY2D1 SRA1 SRM SRP14 SRP9 SRPRA SRSF7 SRSF8 SRSF9 SSB SSBP4 SSC4D SSH3 SSNA1 SSPN SSR2 SSR3 SSR4 SSU72 ST13 ST6GALNAC5 STAG3 STEAP4 STK10 STK17A STMN1 STMN3 STMN4 STOML2 STRADB STRAP STUB1 STX19 SUB1 SUMO2 SUPT16H SUPT4H1 SURF1 SURF2 SURF6 SUSD5 SVBP SVIL SYCE1 SYCP2 SYCP3 SYF2 SYNC SYNJ2 SYNPO2L SYT11 SYT2 TAC4 TACO1 TACR1 TAF7 TAF9B TAGLN3 TALDO1 TAP1 TAP2 TBC1D20 TBCB TCEAL2 TCEAL3 TCEAL4 TCEAL5 TCEAL6 TCEAL7 TCEAL8 TCF7 TCHP TCP11L1 TDRD9 TEAD4 TENT5C TEX264 TEX30 TEX53 TFAM TFCP2L1 TGFA TGFB1 TGFBR3 TGOLN2 THAP12 THAP5 THAP7 THBS1 THEM6 THOC7 THSD7B THY1 TIFA TIGD7 TIMCC TIMM10 TIMM10B TIMM13 TIMM17A TIMM22 TIMM8B TIMP3 TKT TLCD3B TM2D3 TM6SF1 TM9SF2 TMA16 TMA7 TMED10 TMED2 TMED4 TMEM11 TMEM120A TMEM123 TMEM126A TMEM126B TMEM132A TMEM140 TMEM141 TMEM147 TMEM14C TMEM151A TMEM151B TMEM160 TMEM167B TMEM177 TMEM179B TMEM191C TMEM208 TMEM219 TMEM220 TMEM222 TMEM223 TMEM237 TMEM242 TMEM258 TMEM269 TMEM41A TMEM59L TMEM70 TMEM80 TMEM9B TMPRSS11A TMPRSS11D TMPRSS11F TMPRSS9 TMSB15B TNR TOM1L1 TOMM20 TOMM22 TOMM40 TOMM40L TOMM6 TOMM70 TOP1MT TOP3A TOR1A TOX4 TP53RK TP53TG5 TPI1 TPM3 TPRG1L TRAF3IP3 TRAF5 TRAM1L1 TRAPPC1 TRAPPC2L TRAPPC3 TRAPPC4 TRAPPC5 TRHR TRIB2 TRIM14 TRIM25 TRIM66 TRIM73 TRIR TRMO TRMT10A TRMT10B TRMT112 TRNP1 TRNT1 TRPC5OS TRPC7 TRUB2 TSFM TSHR TSLIG2 TSN TSPAN17 TSPAN31 TSPAN4 TSPYL1 TSPYL2 TSPYL4 TSR1 TSR2 TSR3 TSTD1 TTC39B TTC5 TTC8 TTC9B TTN TTYH1 TUBA1A TUBA1B TUBA4A TUBB TUBB2A TUBB2B TUBB3 TUBB4A TUBB4B TUBB6 TUBG1 TUBG2 TUBGCP4 TUFM TUSC1 TUSC2 TXN TXN2 TXNDC15 TXNDC17 TXNDC9 TYMS U2AF1 UBA52 UBB UBC UBE2M UBE2Q1 UBE2S UBE3A UBL5 UBLCP1 UBTD1 UBXN1 UBXN6 UCHL1 UEVLD UFC1 UFSP2 UHMK1 UPB1 UPK1B UQCC2 UQCC3 UQCC4 UQCR10 UQCR11 UQCRB UQCRFS1 UQCRH UQCRQ UROD USHBP1 USP11 USP27X USP44 USP5 UTP20 VAMP2 VBP1 VCP VDAC1 VDAC2 VEGFA VEGFB VEPH1 VGF VMA22 VMAC VN1R1 VPS11 VPS18 VPS25 VPS28 VPS33B VPS35 VPS4A VPS4B VSIG10L2 WAS WBP11 WBP2 WDR12 WDR3 WDR6 WDR73 WDR83OS WDR88 WFS1 WIPI1 WNT2 WNT5B WNT8A XBP1 XRCC3 XRCC6 XTBD1 YRDC YWHAB YWHAE YWHAH YWHAZ ZBED1 ZBTB24 ZBTB32 ZC2HC1B ZCCHC12 ZCCHC17 ZCCHC18 ZCWPW1 ZFAND5 ZFTA ZFTRAF1 ZGRF1 ZIC4 ZMAT2 ZMAT3 ZMYND12 ZNF213 ZNF22 ZNF267 ZNF302 ZNF320 ZNF35 ZNF354C ZNF385A ZNF404 ZNF41 ZNF428 ZNF442 ZNF490 ZNF501 ZNF513 ZNF546 ZNF551 ZNF552 ZNF565 ZNF610 ZNF611 ZNF620 ZNF622 ZNF629 ZNF668 ZNF689 ZNF697 ZNF7 ZNF708 ZNF711 ZNF749 ZNF777 ZNF804B ZNF81 ZNF831 ZNF850 ZNHIT1 ZNHIT3 ZPR1 ZSCAN31
